Paper: PMC11952054
Source: Rummagene, which extracts columns of genes from supplementary tables. Genes are given as human symbols even where the study used another organism, and not in the table's order.

Column: ijn-20-3749.nxml-Table_1-Sequence_Name
Genes (5): BMP2, GAPDH, MAPK7, RUNX2, SPP1
